Paper: PMC5633726
Source: Rummagene, which extracts columns of genes from supplementary tables. Genes are given as human symbols even where the study used another organism, and not in the table's order.

Column: data_sheet_1.docx-0-Cytokine
Caption: Click here for additional data file
Genes (7): VEGFA, IL2, IL5, IL4, CCL2, IL3, IL13

Column: data_sheet_1.docx-1-Cytokine
Caption: Click here for additional data file
Genes (7): IL5, IL3, IL13, IFNA1, CCL2, IL4, CCL5
